Paper: PMC8728726
Gene lists read by software from the paper's tables and supplementary files (Rummagene). Names were converted to human gene symbols, whatever the organism studied; row order is not kept.

Column: fcab271.nxml--NCBI_official
Caption: isolated from calf thymus [10 μg/ml]. The full list of DEGs is found in **Table 2**  Full list of Differential Expressed Genes (DEGs) with extracellular histones in rat cortical neuronsGene symbolFOSBFOSNR4A1EGR2NPAS4EGR4NFATC2JUNBEGR1EMP1VGFMAFFCSRNP1ATF3NR4A2MLF1ARCARID5AEGR3SCG2PMAIP1KLF4JUNREM2MSANTD1SERTAD1GADD45GCREMTRIB1LMNACYR61BDNFTAP1PPP1R15ASIK1NPTX2KLF10ZDBF2DUSP1NR4A3BTG2SPATA2LNFKBIABTBD8RARAUSP36
Genes (46): ATF3, EGR4, SERTAD1, VGF, MLF1, NPAS4, EGR2, KLF10, BTG2, SIK1, SPATA2L, DUSP1, TRIB1, FOSB, RARA, MSANTD1, PMAIP1, ARC, BTBD8, NR4A1, USP36, JUNB, NPTX2, GADD45G, SCG2, NFATC2, NFKBIA, CSRNP1, MAFF, ARID5A, LMNA, BDNF, EMP1, JUN, NR4A2, NR4A3, KLF4, CREM, FOS, CCN1, PPP1R15A, TAP1, REM2, ZDBF2, EGR1, EGR3
